Gene lists read by software from the paper's tables and supplementary files (Rummagene). Names were converted to human gene symbols, whatever the organism studied; row order is not kept.

Genes (1465): ADNP ADNP2 AEBP1 AEBP2 AHCTF1 AHDC1 AHR AHRR AIRE AKAP8 AKAP8L AKNA ALX1 ALX3 ALX4 AR ARHGAP35 ARID2 ARID3A ARID3B ARID5A ARID5B ARNT ARNT2 ARX ASCL1 ASCL2 ASCL5 ASH1L ATF1 ATF2 ATF3 ATF4 ATF5 ATF6 ATF6B ATF7 ATMIN ATOH1 ATOH7 ATOH8 BACH1 BACH2 BARHL1 BARX1 BARX2 BATF BATF2 BATF3 BAZ2A BAZ2B BBX BCL11A BCL11B BCL6 BCL6B BHLHE22 BHLHE23 BHLHE40 BHLHE41 BMAL1 BMAL2 BNC1 BNC2 BPTF BRF2 CAMTA2 CARF CASZ1 CBLL2 CBX2 CC2D1A CCDC17 CDC5L CDX1 CDX2 CDX4 CEBPA CEBPB CEBPD CEBPE CEBPG CEBPZ CENPA CENPB CENPT CGGBP1 CHAMP1 CHCHD3 CIC CLOCK CPEB1 CREB1 CREB3 CREB3L1 CREB3L2 CREB3L3 CREB3L4 CREB5 CREBL2 CREBZF CREM CRX CSRNP1 CSRNP2 CSRNP3 CTCF CTCFL CUX1 CUX2 CXXC1 CXXC4 CXXC5 DACH1 DACH2 DBP DDIT3 DEAF1 DLX1 DLX2 DLX3 DLX4 DLX5 DLX6 DMBX1 DMRT1 DMRT2 DMRT3 DMRTA1 DMRTA2 DMRTB1 DMRTC2 DMTF1 DNMT1 DNTTIP1 DOT1L DPF1 DPF3 DR1 DRAP1 DUX4 DZIP1 E2F1 E2F2 E2F3 E2F4 E2F6 E2F7 E2F8 E4F1 EBF1 EBF2 EBF3 EBF4 EEA1 EGR1 EGR2 EGR3 EGR4 EHF ELF1 ELF2 ELF3 ELF4 ELF5 ELK1 ELK3 ELK4 EMX1 EMX2 EN1 EN2 EOMES EPAS1 ERF ERG ESR1 ESR2 ESRRA ESRRB ESRRG ESX1 ETS1 ETS2 ETV1 ETV2 ETV3 ETV4 ETV5 ETV6 ETV7 EVX1 FAM170A FBXL19 FERD3L FEV FEZF2 FIGLA FIZ1 FLI1 FLYWCH1 FOS FOSB FOSL1 FOSL2 FOXA1 FOXA2 FOXA3 FOXB1 FOXC1 FOXC2 FOXD1 FOXD2 FOXD3 FOXD4L1 FOXE1 FOXE3 FOXF1 FOXF2 FOXG1 FOXH1 FOXI1 FOXJ1 FOXJ2 FOXJ3 FOXK1 FOXK2 FOXL1 FOXL2 FOXM1 FOXN1 FOXN2 FOXN3 FOXN4 FOXO1 FOXO3 FOXO4 FOXP1 FOXP2 FOXP3 FOXP4 FOXQ1 FOXR1 FOXR2 FOXS1 GABPA GATA1 GATA2 GATA3 GATA4 GATA5 GATA6 GATAD2A GATAD2B GBX1 GBX2 GCM1 GCM2 GFI1 GFI1B GLI2 GLI3 GLI4 GLIS1 GLIS2 GLIS3 GLYR1 GMEB1 GMEB2 GPBP1 GPBP1L1 GRHL1 GRHL2 GRHL3 GSC GSC2 GSX1 GSX2 GTF2B GTF2I GTF2IRD1 GTF2IRD2B GTF3A GZF1 HAND1 HAND2 HBP1 HDX HES1 HES2 HES4 HES5 HES6 HES7 HESX1 HEY2 HEYL HHEX HIC1 HIC2 HIF1A HIF3A HINFP HIVEP1 HIVEP2 HIVEP3 HLF HLX HMBOX1 HMG20A HMG20B HMGA1 HMGA2 HMGN3 HMX1 HMX2 HNF1A HNF1B HNF4A HNF4G HOXA1 HOXA10 HOXA11 HOXA13 HOXA2 HOXA3 HOXA4 HOXA5 HOXA6 HOXA7 HOXA9 HOXB1 HOXB13 HOXB3 HOXB4 HOXB5 HOXB6 HOXB7 HOXB8 HOXB9 HOXC10 HOXC11 HOXC12 HOXC13 HOXC5 HOXC6 HOXC8 HOXC9 HOXD1 HOXD10 HOXD11 HOXD12 HOXD13 HOXD3 HOXD4 HOXD8 HOXD9 HSF1 HSF2 HSF4 HSF5 HSFX2 IKZF1 IKZF2 IKZF3 IKZF4 IKZF5 INSM1 INSM2 IRF1 IRF2 IRF3 IRF4 IRF5 IRF6 IRF7 IRF8 IRF9 IRX1 IRX2 IRX3 IRX4 IRX5 ISL1 ISL2 ISX JAZF1 JDP2 JRK JRKL JUN JUNB JUND KAT7 KCMF1 KCNIP3 KDM2A KDM2B KDM5B KIN KLF1 KLF10 KLF11 KLF12 KLF13 KLF14 KLF15 KLF16 KLF17 KLF2 KLF3 KLF4 KLF5 KLF6 KLF7 KLF8 KLF9 KMT2A KMT2B L3MBTL1 L3MBTL3 L3MBTL4 LBX1 LCOR LCORL LEF1 LHX1 LHX2 LHX3 LHX4 LHX5 LHX6 LHX8 LHX9 LIN28A LIN54 LMX1A LMX1B LTF LYL1 MAF MAFB MAFF MAFG MAFK MAX MAZ MBD1 MBD2 MBD3 MBD4 MBD6 MBNL2 MECOM MECP2 MEF2A MEF2B MEF2C MEF2D MEIS1 MEIS2 MEIS3 MEOX1 MEOX2 MESP1 MESP2 MGA MITF MIXL1 MKX MLX MLXIP MLXIPL MNT MNX1 MSANTD1 MSANTD3 MSANTD4 MSC MSX1 MSX2 MTERF1 MTERF2 MTERF3 MTERF4 MTF2 MXD1 MXD3 MXD4 MXI1 MYB MYBL1 MYBL2 MYC MYCL MYCN MYF5 MYF6 MYNN MYOD1 MYOG MYPOP MYRF MYRFL MYSM1 MYT1 MYT1L MZF1 NACC2 NAIF1 NANOG NCOA1 NCOA2 NCOA3 NEUROD1 NEUROD2 NEUROD4 NEUROD6 NEUROG1 NEUROG2 NFAT5 NFATC1 NFATC2 NFATC3 NFATC4 NFE2 NFE2L1 NFE2L2 NFE2L3 NFIA NFIB NFIC NFIL3 NFIX NFKB1 NFKB2 NFX1 NFXL1 NFYA NFYB NFYC NHLH1 NHLH2 NKRF NKX2-1 NKX2-2 NKX2-3 NKX2-5 NKX2-8 NKX3-1 NKX3-2 NKX6-1 NKX6-2 NKX6-3 NOBOX NPAS1 NPAS2 NPAS3 NPAS4 NR0B1 NR1D1 NR1D2 NR1H2 NR1H3 NR1I2 NR1I3 NR2C1 NR2C2 NR2E1 NR2E3 NR2F1 NR2F2 NR2F6 NR3C1 NR3C2 NR4A1 NR4A2 NR4A3 NR5A1 NR5A2 NR6A1 NRF1 NRL OLIG1 OLIG2 OLIG3 ONECUT1 ONECUT2 OSR1 OSR2 OTP OTX1 OTX2 OVOL1 OVOL2 OVOL3 PA2G4 PATZ1 PAX1 PAX2 PAX3 PAX4 PAX5 PAX6 PAX7 PAX8 PAX9 PBX1 PBX2 PBX3 PBX4 PCGF2 PCGF6 PDX1 PEG3 PGR PHF1 PHF19 PHF20 PHF21A PHOX2A PHOX2B PIN1 PITX1 PITX2 PITX3 PKNOX1 PKNOX2 PLAG1 PLAGL1 PLAGL2 PLSCR1 POGK POU1F1 POU2AF1 POU2F1 POU2F2 POU2F3 POU3F1 POU3F2 POU3F3 POU3F4 POU4F1 POU4F2 POU4F3 POU5F1 POU5F1B POU5F2 POU6F1 POU6F2 PPARA PPARD PPARG PRDM1 PRDM10 PRDM12 PRDM13 PRDM14 PRDM15 PRDM16 PRDM2 PRDM4 PRDM5 PRDM6 PRDM8 PREB PRMT3 PROP1 PROX1 PROX2 PRR12 PRRX1 PRRX2 PURA PURB PURG RARA RARB RARG RAX RAX2 RBAK RBCK1 RBPJ RBPJL REL RELA RELB REPIN1 REST REXO4 RFX1 RFX2 RFX3 RFX4 RFX5 RFX6 RFX7 RHOXF1 RHOXF2B RLF RORA RORB RORC RREB1 RUNX1 RUNX2 RUNX3 RXRA RXRB RXRG SAFB SAFB2 SALL1 SALL2 SALL3 SALL4 SATB1 SATB2 SCAND3 SCMH1 SCML4 SCRT1 SEBOX SETBP1 SETDB1 SETDB2 SGSM2 SHOX SHOX2 SIM1 SIM2 SIX1 SIX2 SIX3 SIX4 SIX5 SIX6 SKI SKIL SLC2A4RG SMAD1 SMAD3 SMAD4 SMAD5 SMAD9 SMYD3 SNAI1 SNAI2 SNAI3 SNAPC2 SNAPC4 SNAPC5 SOHLH1 SON SOX1 SOX10 SOX11 SOX12 SOX13 SOX14 SOX15 SOX17 SOX18 SOX2 SOX21 SOX3 SOX30 SOX4 SOX5 SOX6 SOX7 SOX8 SOX9 SP1 SP100 SP110 SP140 SP140L SP2 SP3 SP4 SP5 SP6 SP7 SP8 SPDEF SPEN SPI1 SPIB SPIC SPZ1 SRCAP SREBF1 SREBF2 SRF SRY ST18 STAT1 STAT2 STAT3 STAT4 STAT5A STAT5B STAT6 TAL1 TBP TBPL1 TBR1 TBX1 TBX10 TBX15 TBX18 TBX19 TBX2 TBX20 TBX21 TBX22 TBX3 TBX4 TBX5 TBX6 TBXT TCF12 TCF15 TCF20 TCF21 TCF24 TCF3 TCF4 TCF7 TCF7L1 TCF7L2 TCFL5 TEAD1 TEAD2 TEAD3 TEAD4 TEF TERF1 TERF2 TET1 TET2 TET3 TFAP2B TFAP2C TFAP2D TFAP2E TFAP4 TFCP2 TFCP2L1 TFDP1 TFDP2 TFDP3 TFE3 TFEB TFEC TGIF1 TGIF2 THAP1 THAP10 THAP11 THAP2 THAP3 THAP4 THAP5 THAP6 THAP7 THAP8 THAP9 THRA THRB THYN1 TIGD1 TIGD2 TIGD3 TIGD5 TIGD6 TIGD7 TLX1 TLX2 TLX3 TMF1 TOPORS TP53 TP63 TP73 TRAFD1 TRERF1 TRPS1 TSC22D1 TSHZ1 TSHZ2 TSHZ3 TTF1 TWIST1 UBP1 USF1 USF2 VAX2 VDR VENTX VEZF1 VSX1 WIZ WT1 XBP1 XPA YBX1 YBX2 YBX3 YY1 YY2 ZBED1 ZBED11 ZBED2 ZBED3 ZBED4 ZBED5 ZBTB1 ZBTB10 ZBTB11 ZBTB12 ZBTB14 ZBTB16 ZBTB17 ZBTB18 ZBTB2 ZBTB20 ZBTB21 ZBTB22 ZBTB24 ZBTB25 ZBTB26 ZBTB3 ZBTB32 ZBTB33 ZBTB35 ZBTB37 ZBTB38 ZBTB39 ZBTB4 ZBTB40 ZBTB41 ZBTB42 ZBTB43 ZBTB44 ZBTB45 ZBTB46 ZBTB47 ZBTB48 ZBTB49 ZBTB5 ZBTB6 ZBTB7A ZBTB7B ZBTB7C ZBTB8A ZC3H8 ZEB1 ZEB2 ZFAT ZFHX2 ZFHX3 ZFHX4 ZFP1 ZFP14 ZFP2 ZFP28 ZFP3 ZFP30 ZFP37 ZFP41 ZFP42 ZFP62 ZFP64 ZFP69 ZFP69B ZFP82 ZFP90 ZFP92 ZFPM1 ZFPM2 ZFTA ZFX ZFY ZGPAT ZHX1 ZHX2 ZHX3 ZIC1 ZIC2 ZIC3 ZIC4 ZIC5 ZIK1 ZIM3 ZKSCAN1 ZKSCAN2 ZKSCAN3 ZKSCAN4 ZKSCAN5 ZKSCAN8 ZMAT1 ZMAT4 ZNF10 ZNF100 ZNF101 ZNF107 ZNF112 ZNF114 ZNF117 ZNF12 ZNF121 ZNF124 ZNF133 ZNF134 ZNF135 ZNF136 ZNF138 ZNF14 ZNF140 ZNF141 ZNF142 ZNF143 ZNF146 ZNF148 ZNF154 ZNF155 ZNF157 ZNF16 ZNF160 ZNF165 ZNF169 ZNF17 ZNF174 ZNF175 ZNF177 ZNF18 ZNF180 ZNF182 ZNF184 ZNF189 ZNF19 ZNF195 ZNF197 ZNF2 ZNF20 ZNF200 ZNF202 ZNF205 ZNF207 ZNF208 ZNF211 ZNF212 ZNF213 ZNF214 ZNF215 ZNF217 ZNF219 ZNF22 ZNF221 ZNF222 ZNF223 ZNF224 ZNF225 ZNF226 ZNF227 ZNF229 ZNF23 ZNF230 ZNF234 ZNF235 ZNF236 ZNF239 ZNF24 ZNF248 ZNF25 ZNF250 ZNF251 ZNF253 ZNF254 ZNF256 ZNF26 ZNF260 ZNF263 ZNF264 ZNF266 ZNF267 ZNF268 ZNF273 ZNF274 ZNF275 ZNF276 ZNF277 ZNF28 ZNF280A ZNF280B ZNF280C ZNF280D ZNF281 ZNF282 ZNF283 ZNF284 ZNF285 ZNF286A ZNF287 ZNF292 ZNF296 ZNF3 ZNF30 ZNF300 ZNF302 ZNF304 ZNF316 ZNF318 ZNF319 ZNF32 ZNF320 ZNF322 ZNF324 ZNF324B ZNF326 ZNF329 ZNF331 ZNF333 ZNF334 ZNF335 ZNF337 ZNF33A ZNF33B ZNF34 ZNF341 ZNF343 ZNF345 ZNF346 ZNF347 ZNF35 ZNF350 ZNF354A ZNF354B ZNF354C ZNF358 ZNF362 ZNF365 ZNF366 ZNF367 ZNF37A ZNF382 ZNF383 ZNF384 ZNF385A ZNF385B ZNF385C ZNF385D ZNF391 ZNF394 ZNF395 ZNF396 ZNF397 ZNF398 ZNF404 ZNF407 ZNF408 ZNF41 ZNF410 ZNF414 ZNF415 ZNF416 ZNF417 ZNF418 ZNF419 ZNF420 ZNF423 ZNF425 ZNF426 ZNF428 ZNF429 ZNF43 ZNF430 ZNF431 ZNF432 ZNF436 ZNF438 ZNF439 ZNF44 ZNF440 ZNF441 ZNF442 ZNF443 ZNF444 ZNF445 ZNF446 ZNF449 ZNF45 ZNF451 ZNF460 ZNF461 ZNF462 ZNF467 ZNF468 ZNF469 ZNF470 ZNF471 ZNF473 ZNF474 ZNF48 ZNF480 ZNF483 ZNF484 ZNF486 ZNF488 ZNF490 ZNF491 ZNF493 ZNF496 ZNF497 ZNF500 ZNF501 ZNF502 ZNF503 ZNF506 ZNF507 ZNF510 ZNF511 ZNF512 ZNF512B ZNF513 ZNF514 ZNF516 ZNF517 ZNF518A ZNF518B ZNF519 ZNF521 ZNF524 ZNF526 ZNF527 ZNF528 ZNF529 ZNF532 ZNF536 ZNF540 ZNF541 ZNF543 ZNF544 ZNF546 ZNF547 ZNF548 ZNF549 ZNF550 ZNF551 ZNF552 ZNF554 ZNF555 ZNF556 ZNF557 ZNF558 ZNF559 ZNF561 ZNF562 ZNF563 ZNF564 ZNF565 ZNF566 ZNF567 ZNF568 ZNF569 ZNF57 ZNF570 ZNF571 ZNF573 ZNF574 ZNF575 ZNF576 ZNF577 ZNF579 ZNF580 ZNF581 ZNF582 ZNF583 ZNF584 ZNF585A ZNF585B ZNF586 ZNF587 ZNF587B ZNF589 ZNF592 ZNF594 ZNF596 ZNF597 ZNF598 ZNF599 ZNF600 ZNF605 ZNF606 ZNF607 ZNF608 ZNF609 ZNF610 ZNF611 ZNF613 ZNF614 ZNF615 ZNF616 ZNF618 ZNF619 ZNF620 ZNF621 ZNF623 ZNF624 ZNF625 ZNF626 ZNF627 ZNF628 ZNF629 ZNF630 ZNF639 ZNF641 ZNF644 ZNF646 ZNF649 ZNF652 ZNF653 ZNF654 ZNF655 ZNF658 ZNF660 ZNF662 ZNF664 ZNF665 ZNF667 ZNF668 ZNF669 ZNF670 ZNF671 ZNF672 ZNF674 ZNF675 ZNF677 ZNF678 ZNF680 ZNF681 ZNF682 ZNF683 ZNF684 ZNF687 ZNF688 ZNF689 ZNF692 ZNF696 ZNF697 ZNF7 ZNF70 ZNF700 ZNF701 ZNF703 ZNF704 ZNF706 ZNF707 ZNF708 ZNF709 ZNF71 ZNF710 ZNF711 ZNF713 ZNF717 ZNF718 ZNF721 ZNF729 ZNF732 ZNF74 ZNF740 ZNF746 ZNF747 ZNF749 ZNF750 ZNF75A ZNF75D ZNF76 ZNF763 ZNF764 ZNF766 ZNF768 ZNF77 ZNF770 ZNF771 ZNF775 ZNF776 ZNF777 ZNF778 ZNF780A ZNF780B ZNF782 ZNF783 ZNF784 ZNF785 ZNF786 ZNF787 ZNF789 ZNF79 ZNF791 ZNF792 ZNF793 ZNF8 ZNF800 ZNF804A ZNF804B ZNF805 ZNF808 ZNF81 ZNF813 ZNF814 ZNF816 ZNF821 ZNF823 ZNF827 ZNF829 ZNF83 ZNF830 ZNF831 ZNF835 ZNF836 ZNF837 ZNF84 ZNF843 ZNF844 ZNF846 ZNF85 ZNF850 ZNF852 ZNF865 ZNF875 ZNF879 ZNF880 ZNF90 ZNF91 ZNF92 ZNF93 ZNF99 ZSCAN1 ZSCAN10 ZSCAN12 ZSCAN16 ZSCAN18 ZSCAN2 ZSCAN20 ZSCAN21 ZSCAN22 ZSCAN23 ZSCAN25 ZSCAN26 ZSCAN29 ZSCAN30 ZSCAN31 ZSCAN32 ZSCAN4 ZSCAN5A ZSCAN9 ZUP1 ZXDA ZXDB ZXDC ZZZ3
Column: ijbsv21p2780s2.xlsx-Supplementary_table_2-Supplementary_table_2_The_differentially_expressed_regulons_in_GSE43292

Genes (86): ABL2 ACAT2 ADH5 AFF1 AVIL BCL2L11 BEX3 C12orf57 C14orf132 C6orf62 CAVIN3 CDC25B CDC42SE1 CELF1 CNTD1 COPRS COX7A1 CST6 CYB5D2 DENND1A DIP2B DLX3 DMAC1 EIF4G3 ENTPD4 EPSTI1 ETV6 FAM8A1 FBXL22 FKBP7 FOXR1 FOXRED1 FYN GAB3 GALNT17 HTT IFI44 IFI44L IFI6 IFITM1 INPP4A KCTD18 KLF5 LAMC1 LRRK1 MADD MAGEH1 MGARP MRRF NDST2 NFATC4 NLRC5 NOD1 OAS1 OAS2 OAT OCIAD2 PCCB PHYKPL PNRC2 PPL PRR14L PSMB8 PTPN18 PXK RALGAPA2 RAPGEF1 RNF114 RNF213 RREB1 RUNX1 RWDD2B SAP18 SART3 SELENOW SF3B3 SNIP1 SPIN2B SRGAP2 SUGP2 TEP1 TTC21A TTLL4 YEATS2 ZC3HAV1 ZC3HC1
Column: ijbsv21p2780s2.xlsx-Supplementary_table_3-Supplementary_table_3_The_regulatory_network_of_three_master_regulons_in_GSE43292

Paper: PMC12035892
